Paper: PMC8875742
Gene lists read by software from the paper's tables and supplementary files (Rummagene). Names were converted to human gene symbols, whatever the organism studied; row order is not kept.

Column: jcdd-09-00041.nxml--Variant
Genes (7): DSG2 MYOZ2 LMNA TTN TPM1 MYBPC3 DSP
